Source: Rummagene, which extracts columns of genes from supplementary tables. Genes are given as human symbols even where the study used another organism, and not in the table's order.

Genes (16): E2F3, CEBPA, E2F7, TRIM28, EGR1, REST, CREB1, E2F4, E2F1, NANOG, GABPB1, TP53, MYB, HMGA1, RELA, HIF1A
Column: ijms-23-09874.nxml--Key_Regulators
Caption: by two to six individual lists. The list of KRs included 16 different entries (**Table 2**)  Molecular key regulators of CD133 revealed by in silico analysis. Final list of molecular key regulators (KRs), ranged by their total rank (maximal rank—12). Ranks of KRs were calculated by summing up the ranks of corresponding transcription factors (TFs) and master regulators (MRs)TRIM28RELAMYBCREB1RESTTP53CEBPAGABPB1NANOGE2F1E2F3E2F4E2F7EGR1HIF1AHMGA1

Paper: PMC9456468
